Paper: PMC8381025
Source: Rummagene, which extracts columns of genes from supplementary tables. Genes are given as human symbols even where the study used another organism, and not in the table's order.

Column: jeehp-18-15.nxml--Content_domains
Caption: **Table 6**  Correlations of person estimates for 8 content domains using the CTT, Rasch, and DINA modelsC1C2C3C4C5C6C7C8
Genes (6): C2 C3 C4A C5 C6 C7
